Paper: PMC12154173
Gene lists read by software from the paper's tables and supplementary files (Rummagene). Names were converted to human gene symbols, whatever the organism studied; row order is not kept.

Column: EJI-55-e51680-s002.xlsx-Supplementary_Table_2_-_Human_M-Unnamed_14
Genes (443): TBC1D14, ZBTB7B, RARRES1, CPNE5, TMSB4X, SOX4, PIK3C2B, VWA5A, ABCA1, BRD2, GRAMD4, DNAJB12, ST3GAL1, NACC2, LYRM1, PPTC7, IRF2BP2, CHSY1, INPP5D, BICD2, SYTL3, BTBD19, ZNF366, RNASET2, TMC6, CFLAR, NOL4L, SLC45A3, PLXNA4, TAL1, PPP1R18, TPM4, DUSP6, AMBP, RIN2, MKNK2, PRKCB, SSBP4, ATF4, MCTP2, SH2B3, SYTL2, BATF, EEF1A1, PADI2, DRAM1, BMP2K, RGS3, PHLDA2, FTH1, HK2, AXIN1, COTL1, HS6ST1, CD9, SLC18A2, PIK3IP1, ANKLE2, CIMAP1B, GPR132, AGRP, ATP8B2, PIGQ, RAPGEF1, FOXJ2, POPDC2, SLC9A5, TTC7B, P2RX1, SLC2A6, SIPA1L2, ACTG1, LYL1, CCND3, ZMIZ1, BMF, PIK3AP1, MFNG, CYB561D2, SPECC1, MED4, PIK3R6, KLHL21, AHDC1, PRX, KDM6B, PAQR5, PPP1R9B, TSPAN4, LYST, LAT, RARA, MPG, COBLL1, THRA, BTG2, RASSF1, ACTB, RNF166, PSMA7, NAB2, ARID1B, DGKZ, LMNA, GLRX, SEPTIN9, SGK1, DTX1, TDRD10, KLF16, SOCS3, SIGLEC8, IL9R, SLC24A1, TRAF3IP2, EGR3, CXXC5, SP1, SLCO3A1, CTSD, KIAA0040, SLC25A29, PIK3CD, LCP2, IFITM3, PTBP1, OR10V1, RCE1, MUS81, ZFP36, TRAK1, WDR81, GPR153, PDGFA, PLXND1, MIDN, PKIG, SLC25A38, CD180, RGS12, FOS, PTPN6, SDC3, PCBP1, RPS6KA1, NDST2, NBEAL2, CLIC1, ARAP1, AKNA, ADORA3, RHEX, ADGRE2, GSE1, ADAM12, PPP1R37, CDC42EP3, RPS6KA5, ZFP36L2, PRKCD, MC1R, EEF2K, ANKRD55, TNIK, MTCL2, ZNF787, LAIR1, RUSC2, TPCN1, GRK2, SOX13, NFATC2, TRAF4, CD300A, CLNK, UBAC1, DYRK1A, SH3BP2, ASIC4, MEF2D, RALGDS, SCGB1A1, SPMIP2, STK40, RGS10, NUP160, TRMT11, RASSF5, VIM, TP53I11, TMEM230, AP1S3, ZNF217, EGFL7, EXOSC7, MS4A2, IQSEC1, CPEB2, GFI1, EMP3, LPXN, SIGLEC6, PTAFR, ZC3H4, PTMA, SLC6A6, CLEC16A, LZTS2, SQSTM1, ITPR1, ITGA9, EVPL, FOSL2, FAM187B, TESPA1, TMEM154, LSM4, DNAH10, EMILIN2, PTP4A2, KCNQ1, RTN4, CBS, MAP7D1, PLIN2, TLE3, RNF44, VPS37B, ALG10B, TOX, STXBP5, PLAT, RIN3, HSF2BP, LRRFIP1, DAPK2, SOS1, NCOR2, PARVB, SLC45A4, HDC, MTHFD2, MAP2K3, ST3GAL4, CCND1, MAZ, CSGALNACT2, SLC67A1, WBP1L, MYH9, SLC9A1, ARHGAP18, RREB1, CISH, IQGAP2, CMIP, LGALS3, SAMD7, METTL2B, DUSP10, DENND2D, UBALD2, ZNF706, MAML3, GPR146, CSK, LFNG, ST3GAL2, NFATC3, TPSG1, MNT, PTK2B, CCL1, OAF, RFX1, MRPL16, ERF, TESC, ZNRF1, JARID2, ARHGAP25, TRIM8, ADGRL1, UBE2I, ARHGEF2, PLCG2, RUNX1, CBX4, AHNAK, ADCY7, B3GNT5, MBOAT1, COPG1, ALS2, CHST11, PPCDC, SPI1, TPSAB1, SLCO4A1, TNFSF10, BCL3, LPAR5, TNFRSF14, IER2, SH3BGRL3, SH2D6, KIF25, CPA3, PPP1R15A, DUSP4, PGBD5, FSCN1, C12orf76, PEPD, KALRN, PTPRJ, CREB3L2, ZFP36L1, HPCAL1, BCAR1, LGMN, METRNL, MCHR1, CCDC12, TGFBR1, C17orf113, IL16, RASA3, VSIR, LMO4, CIC, PRMT2IP, AMZ2, PLEC, ALDH4A1, TGFBR2, PRPF40A, TOB1, CCDC97, TMEM44, RASSF2, PRXL2B, C11orf24, ZBTB43, KCNK3, ANXA2R, EPB41L1, LYN, RAB27B, TRAF1, TSPAN14, CD84, MBP, LEPROTL1, CAP1, STPG4, ZC3HAV1, LAPTM5, LAX1, IL33R, CD82, ARRDC2, ADGRB2, GNAI2, SLC44A1, SH3BP1, TK2, HMOX2, MITF, CRBN, NEK6, PACSIN2, CTTNBP2, PTTG1IP, IKZF1, PSAP, SAMD13, NIBAN2, KIT, LAT2, UBE2M, ADAMTS7, ADAP1, TNFRSF18, SMYD3, ZBTB7A, CELF2, ACTN4, SLC25A19, EMB, ZFYVE28, RAI1, STOML1, PLCB3, CPT1A, TIMP3, TBC1D2B, UBTF, NECTIN1, MACF1, ODF1, KSR1, HSPG2, EVL, SH3TC1, ANXA11, ARID2, SLC35F6, PROC, MAP3K14, CBFA2T3, GAS7, PIEZO1, KLF6, INPP5A, MIB2, OR10D3, ATP6V0C, CTNNBL1, GPR142, CYTH4, NR1D1, MLPH, NFKBIA, NUP50, ITM2B, PWWP2B, ZMYND8, SMAD7, TIPE1, RHOG, ZNF750, SLC2A3, CTDSP1, AGTRAP, HPGDS, CTSG, GNPTAB, ZC3H3, LITAF, NHSL3, DUSP1, ANP32A

Column: EJI-55-e51680-s002.xlsx-Supplementary_Table_2_-_Human_M-Unnamed_15
Genes (444): DRAM1, PPP1R15A, ZNF706, RASSF2, MBP, SLC9A1, TBC1D2B, WBP1L, DUSP6, MAP3K14, VWA5A, ACTG1, RUSC2, IQSEC1, TDRD10, ACTB, MRPL16, PPP1R37, SOX13, IL9R, THRA, ZBTB43, PPP1R9B, PWWP2B, HS6ST1, CTDSP1, MACF1, STXBP5, RPS6KA5, NDST2, PLEC, LGALS3, TRIM8, HDC, TNFRSF14, TBC1D14, FTH1, SH2D6, PIEZO1, RTN4, SLC2A3, RARRES1, PIK3IP1, FOSL2, ANP32A, CCL1, RASA3, ARAP1, LMNA, TSPAN14, RAI1, MC1R, TP53I11, CAP1, LMO4, ODF1, ZNRF1, PTPN6, CD84, RHOG, AMZ2, PLXNA4, ARHGEF2, TOX, MKNK2, RHEX, TMSB4X, RREB1, PRPF40A, NR1D1, DUSP4, SLCO4A1, AGRP, LZTS2, POPDC2, PSMA7, ATP6V0C, PEPD, AHDC1, CD82, ZBTB7B, SIGLEC6, DUSP1, ADGRE2, HSPG2, METRNL, UBTF, LAPTM5, MNT, PLAT, EMB, EPB41L1, RNASET2, PIK3CD, AHNAK, TGFBR2, EGR3, CCND1, KLF6, RASSF1, TRAF1, ADAM12, SOCS3, PTMA, SYTL3, TSPAN4, ARID1B, RNF166, TRAK1, PADI2, PLIN2, LCP2, GLRX, CTSD, MCTP2, SLC45A4, CD180, LYRM1, MAML3, ACTN4, PSAP, WDR81, CXXC5, EEF1A1, DENND2D, SSBP4, ASIC4, ST3GAL4, ZBTB7A, PTPRJ, TPCN1, MAP7D1, PRKCB, BTBD19, METTL2B, TAL1, INPP5A, COTL1, CPEB2, CDC42EP3, PTP4A2, SLC2A6, PIK3AP1, RCE1, CELF2, SH3BP1, BICD2, TRAF3IP2, SOS1, SLC6A6, ALG10B, KALRN, PCBP1, SYTL2, ALS2, NACC2, CYB561D2, SPECC1, DNAJB12, PTAFR, GRK2, KLHL21, NHSL3, ARRDC2, ATF4, SLC25A38, TNFSF10, TMEM44, RGS10, ERF, AMBP, PIGQ, BMF, RARA, LAT2, PRXL2B, LITAF, PTTG1IP, CTNNBL1, KSR1, OR10D3, CLNK, CIC, TRMT11, ITM2B, SH3BP2, CPA3, TESC, EMP3, KCNQ1, MFNG, LPXN, BMP2K, ZMYND8, MITF, CRBN, PTBP1, CPT1A, SMAD7, SH3TC1, ANXA2R, CISH, GFI1, NUP160, NFATC3, NUP50, SAMD7, ZC3H3, C12orf76, SLC67A1, LYN, MBOAT1, DUSP10, ABCA1, ZNF366, TIMP3, HK2, AP1S3, IL16, SLC24A1, GNAI2, MPG, CLIC1, PGBD5, ZC3H4, ST3GAL1, CLEC16A, SOX4, CCDC12, GRAMD4, SLC35F6, MEF2D, KLF16, CD300A, BRD2, NAB2, ANKRD55, TGFBR1, VIM, CMIP, ST3GAL2, PIK3R6, CBS, NEK6, SCGB1A1, ARHGAP25, KIF25, PRKCD, HPGDS, PLCG2, TIPE1, ZMIZ1, AXIN1, MAZ, SLC9A5, SLC25A29, LYL1, KCNK3, RFX1, TMEM230, HSF2BP, VSIR, FAM187B, SDC3, OAF, CCDC97, NOL4L, DNAH10, TLE3, ADCY7, INPP5D, SPMIP2, DYRK1A, DGKZ, ATP8B2, EGFL7, ARID2, TRAF4, SIPA1L2, CD9, HPCAL1, PDGFA, RIN3, CIMAP1B, VPS37B, AGTRAP, RNF44, TPSAB1, COPG1, PLXND1, AKNA, BCL3, UBE2M, MAP2K3, SLC44A1, LPAR5, RIN2, SH3BGRL3, ADAP1, C17orf113, B3GNT5, PACSIN2, GPR132, LAX1, RGS12, SH2B3, EMILIN2, BATF, PROC, IQGAP2, CFLAR, SQSTM1, UBALD2, LGMN, LYST, MUS81, UBAC1, SLCO3A1, BCAR1, LEPROTL1, MCHR1, GSE1, NECTIN1, ITPR1, CHSY1, HMOX2, IFITM3, BTG2, CSK, KIAA0040, SIGLEC8, EVL, ZFP36L2, GPR146, STOML1, ZFYVE28, GPR153, CPNE5, RGS3, IER2, MED4, PRX, MIB2, P2RX1, IL33R, ADAMTS7, CCND3, ALDH4A1, COBLL1, NFATC2, TPSG1, TESPA1, CBFA2T3, ADGRB2, MLPH, MIDN, TMEM154, NCOR2, EVPL, LAT, RPS6KA1, TK2, SP1, ITGA9, SLC45A3, TOB1, PPTC7, MS4A2, GAS7, SAMD13, TMC6, IKZF1, LAIR1, PPP1R18, IRF2BP2, C11orf24, TNIK, GPR142, FOS, SGK1, NFKBIA, ANKLE2, SLC18A2, ZNF787, ADORA3, SEPTIN9, CBX4, STK40, CTTNBP2, FOXJ2, RASSF5, MYH9, DTX1, ZFP36, PPCDC, TNFRSF18, TTC7B, RALGDS, PIK3C2B, CREB3L2, PAQR5, PHLDA2, CSGALNACT2, OOSP1, PRMT2IP, TPM4, SMYD3, EXOSC7, ADGRL1, PKIG, OR10V1, PARVB, MTCL2, SPI1, PTK2B, CTSG, JARID2, ZNF750, ANXA11, KIT, ZFP36L1, CYTH4, ZNF217, FSCN1, GNPTAB, LFNG, NIBAN2, RAB27B, RAPGEF1, EEF2K, MTHFD2, DAPK2, CHST11, ARHGAP18, SLC25A19, LRRFIP1, ZC3HAV1, UBE2I, STPG4, RUNX1, LSM4, NBEAL2, KDM6B, PLCB3
